Paper: PMC4147934 (part 1 of 2)
Gene lists read by software from the paper's tables and supplementary files (Rummagene). Names were converted to human gene symbols, whatever the organism studied; row order is not kept.

Column: 1755-8794-7-50-S3.xlsx-gene-set_table-CYTO1
Caption: We downloaded 21 gene sets related to prostate cancer from Markert et al. [**3**]  Additional file 3Genes and gene sets  Click here for file
Genes (153): IL12RB1, PPA1, CSRP1, AKAP12, CLCF1, MITD1, PARP9, ATF3, IRF7, SLC43A3, DTX3L, IL6, CITED2, SERPINI1, ZNFX1, MNDA, ZFYVE26, IFI44, CD40, NMI, SCO1, OAS2, CASP3, SEMA6D, EHD3, DCK, IFIT3, SOCS3, BBX, IFNA2, TIMELESS, APOD, CH25H, NFKBIZ, CCRL2, PSTPIP2, PTTG1, PPM1K, MAP3K8, DLL1, DOP1B, CEMIP2, JUNB, GCA, PARP14, TOR3A, MYH10, ZBTB5, AXL, P4HA1, LAD1, MARVELD2, EGR1, HSPA1B, CCR7, CCL3, RASGRP3, HSH2D, IFIT2, NT5C3A, TOR1AIP2, GADD45B, HCK, ADM, IFI35, CCND2, PNP, DHX58, ZC3HAV1, ISG20, FGL2, GRHL1, JUN, NR4A3, IL15, MLLT3, TNFSF10, LGALS3BP, CXCL10, SLFN5, IFIH1, CASP4, SETDB2, RUNDC3B, TRAF1, LTA, PARP12, FZD5, ZBP1, DUSP2, GBP6, GEM, FOS, PML, ASB13, MTHFR, SP100, ASB5, RIGI, CDKN1A, IFITM3, GBP2, RAB29, RIPK2, USP18, ALDH1B1, DAXX, PKIB, EHD4, GCH1, ARID5A, IFNB1, RNGTT, TPST1, SLC25A22, PIK3AP1, UBE2L6, ELL3, CD86, DDX4, ATP10A, DUSP1, REL, XRN1, SPRED1, ABTB2, CD69, MAX, TLR3, EIF2AK2, RSAD2, IFIT1, ARMCX3, PARP11, ARMCX6, LGALS9, OAS3, SGCB, TDRD7, TAGAP, RTP4, DUSP10, GBP3, PYHIN1, EGR3, PFKP, FRMD4A, CXCL9, TNFSF9, TOR1AIP1, PLAUR, CCL5, PROCR

Column: 1755-8794-7-50-S3.xlsx-gene-set_table-CYTO2
Caption: We downloaded 21 gene sets related to prostate cancer from Markert et al. [**3**]  Additional file 3Genes and gene sets  Click here for file
Genes (279): LPXN, SLC43A3, MNDA, CCR7, CITED2, APOD, TOMM70, TRIOBP, IFIH1, TOR3A, PIGV, UBE2L6, REL, SESN3, EIF2AK2, ZC3HAV1, CPAP, RAB8B, MAF, FNBP1L, TRIB1, IL15, RIGI, XDH, PARP12, RIPK2, TSPAN2, CXCL9, KATNA1, PML, EHD3, PHF6, PPM1K, FRMD4A, MREG, PARP11, TNFSF9, ARMCX3, NMRAL1, MARVELD2, P4HA1, DUSP16, SPRED1, RPE, INPP5B, EPHA2, RTP4, LAD1, PKIB, ZFYVE26, SP110, TRAF1, PLOD2, TLK2, IFNB1, TMEM140, DHX58, STAU2, AXL, GBP6, TOR1AIP1, ALDH1B1, IFIT3, RUNDC3B, SCO1, PSTPIP2, CEMIP2, TAP1, AKAP12, SDC3, GNG12, TAGAP, GZMB, GPR65, MAP2K1, SLFN5, PTTG1, TRIM26, POLM, IFNA7, DDX4, PCGF5, IL12RB2, USP18, ITGA4, HSPA1B, IFIT2, DAXX, PYHIN1, RAB20, ATP10A, RAB29, SERPINI1, CCL5, ADAR, SLC15A3, ELL3, OGFR, LYST, GBP2, IFITM3, BATF, IFI35, SNX2, CENPI, TIMELESS, SGCB, RBM43, PARP9, DNAJA2, TOR1AIP2, NR4A3, CLCF1, PARP14, GMPPB, TAF7, CCL3, BBX, HERC3, DCK, EGR1, EDEM1, CDKN1A, ZBP1, ATP1B3, DUSP1, MTHFR, DLL1, DTX3L, GRHL1, AKT3, CASP4, CACNB2, MAX, RASGRP3, TPST1, ADM, SDC4, ARID5B, PLEKHF2, MLLT3, CPNE3, ZNFX1, HEATR5B, P2RY12, MYD88, PKP4, B4GALT5, SAP30, SLCO3A1, NCOA7, CCND2, ARID5A, TGIF1, PPP1R2, TRAF4, SIPA1L1, OAS2, CD83, SLC7A3, IFIT1, NMI, PFKP, PNPT1, ZDHHC23, PROCR, MYC, GNB4, VCPIP1, PDK3, ARF4, MITD1, TNFSF10, IL10RA, ABTB2, ARHGEF10, CDS1, GCH1, CD40, ICAM1, CASP3, TMOD3, SLC25A22, FZD5, RGS1, WDR59, SIRT1, PELI1, PNP, ASB5, FMNL2, BLZF1, STAT2, NFKBIZ, IL21R, ASB13, LTA, FGL2, ISG20, SP100, IL6, B3GNT2, GCA, GFPT1, OAS3, SOCS3, CXCL10, UAP1, NT5C3A, CSRP1, GADD45B, KLF6, TDRD7, IFNA14, IL17RB, SEMA6D, PPFIBP1, MAP3K8, TBC1D1, CACNA1S, PIK3AP1, ARHGEF3, OPTN, CFLAR, IER3, TAF6L, HK2, CTTNBP2NL, ZBTB5, RSAD2, LGALS3BP, DOP1B, TLR3, EHD4, CCRL2, FNDC3A, CH25H, ACADL, RFC3, JUN, TMEM184B, IRF7, LGALS9, JUNB, CD69, ATF3, IFNA2, PLAUR, DUSP2, XRN1, ISOC1, TSPO, ZFP36, EBI3, EGR3, HSH2D, GIMAP4, SETDB2, IL12RB1, PDLIM1, GBP3, ZC3H12A, TRIM21, ANXA4, MYH10, ARMCX6, IFI44, HCK, TOM1L2, CD86, RNGTT, CISH, PPA1, DUSP10, GEM, RUFY3, IL18, FOS, PHYH

Column: 1755-8794-7-50-S3.xlsx-gene-set_table-Core_New
Caption: We downloaded 21 gene sets related to prostate cancer from Markert et al. [**3**]  Additional file 3Genes and gene sets  Click here for file
Genes (64): TCEA3, ZIC2, NANOG, MYCN, UCK2, IL6ST, COBL, ASXL1, ITGA9, GJB3, ZFP42, POU5F1, ZFP36L1, CD38, CASQ2, CHD9, RBBP5, NFKBIA, KLF9, MAP4K4, SLC20A1, ANP32A, LRRC2, PPP1R15B, SOX13, PLSCR1, RBM14, GPA33, AGTRAP, SOX2, CBX7, SPRY2, TCF3, SULF2, SOCS3, TRIM25, RPS19, TBC1D13, HOXB13, SOCS2, MLLT6, JAM2, LEFTY2, TRIB3, FBXO15, TPD52, CMKLR2, DYRK3, SFRP1, IFITM2, GJA1, KLF2, PHC1, DLL1, DST, FN1, UPP1, CAMK2N1, TBL1XR1, RHOF, MSH6, CRIPTO, CBX1, CRMP1

Column: 1755-8794-7-50-S3.xlsx-gene-set_table-Unnamed_5
Caption: We downloaded 21 gene sets related to prostate cancer from Markert et al. [**3**]  Additional file 3Genes and gene sets  Click here for file
Genes (10): PIPOX, REST, MYBL2, NODAL, ZIC5, PGAP6, RARG, EVX1, KIFC3, LRIF1

Column: 1755-8794-7-50-S3.xlsx-gene-set_table-ERG1
Caption: We downloaded 21 gene sets related to prostate cancer from Markert et al. [**3**]  Additional file 3Genes and gene sets  Click here for file
Genes (38): PARG, COL9A2, ERG, SAMD5, UBE2E3, NPR3, TBX1, PLA1A, DHRS2, ATP11A, OXGR1, SH3RF1, HLA-DMB, BCOR, ITPR3, ARHGDIB, TESC, RER1, KCNN2, PDE3B, KIF5C, FFAR2, COL2A1, CACNA1D, LAMC2, KCNS3, F5, CTAG2, ANKRD6, ADGRF1, NKAIN1, GHR, FUT6, SNAP91, AMPD3, MYO6, MAPK6, OGDHL

Column: 1755-8794-7-50-S3.xlsx-gene-set_table-Unnamed_7
Caption: We downloaded 21 gene sets related to prostate cancer from Markert et al. [**3**]  Additional file 3Genes and gene sets  Click here for file
Genes (8): MAGED4, CTAG1B, MAGED4B, ZNF560, FAM171A1, ERVH48-1, CTAG1A, KIF16B

Column: 1755-8794-7-50-S3.xlsx-gene-set_table-ERG2
Caption: We downloaded 21 gene sets related to prostate cancer from Markert et al. [**3**]  Additional file 3Genes and gene sets  Click here for file
Genes (59): RFX1, SAFB, CRISP3, ZNF3, PCDHGB7, PTK7, SNRPB2, COL9A2, KCNN2, MYO6, GHR, SIPA1L1, TWIST1, KHDRBS3, SH3YL1, PSMD13, ARHGDIB, TBP, CACNA1D, XRCC5, RPP38, ECE1, SUSD6, BAG5, TFDP1, PTPRK, DBN1, PGD, RGS10, CADPS, THUMPD1, EIF4G3, CPSF6, LRP1, MAP7, SMARCD1, BMPR1B, ALDH18A1, TPP2, AMPD3, MAP2K5, PDE9A, ABCC8, PLA2G7, NCOA1, EIF5, RAB30, HDAC1, PEX10, NDUFS5, MAP3K5, PRKAR1B, SEPTIN9, MTA1, ERG, UGDH, OCLN, TLE1, UBE2G1

Column: 1755-8794-7-50-S3.xlsx-gene-set_table-Unnamed_9
Caption: We downloaded 21 gene sets related to prostate cancer from Markert et al. [**3**]  Additional file 3Genes and gene sets  Click here for file
Genes (7): KLC1, ASAP2, GP1BB, CDK14, ZMYND8, ARHGAP29, MLXIP

Column: 1755-8794-7-50-S3.xlsx-gene-set_table-ERG3
Caption: We downloaded 21 gene sets related to prostate cancer from Markert et al. [**3**]  Additional file 3Genes and gene sets  Click here for file
Genes (47): CCDC6, IHH, OCLN, CADPS, PEX10, RGS10, PKN1, RAB11A, MYO6, PAWR, UAP1, HDAC1, F3, KHDRBS3, MARCKSL1, ITPR3, NCALD, WSB2, CDH1, PLA2G7, PDE3B, NSF, UBE2E3, KCNS3, DDC, CD24, GUCY1A1, STK39, CLDN8, DSC2, HPN, CACNA1D, GJB1, ADGRF5, TLE1, AGT, COL2A1, AGR2, ERG, ENC1, F5, HLA-DMB, COL9A2, SCARB2, ZMPSTE24, KCNN4, APOD

Column: 1755-8794-7-50-S3.xlsx-gene-set_table-ERGcons
Caption: We downloaded 21 gene sets related to prostate cancer from Markert et al. [**3**]  Additional file 3Genes and gene sets  Click here for file
Genes (27): COL2A1, CADPS, ZNF3, UBE2E3, KHDRBS3, CACNA1D, EIF5, GHR, PDE3B, PLA1A, HDAC1, COL9A2, PEX10, RGS10, LAMC2, F5, OCLN, HLA-DMB, KCNN2, KCNS3, ARHGDIB, TLE1, ERG, PLA2G7, AMPD3, MYO6, ITPR3

Column: 1755-8794-7-50-S3.xlsx-gene-set_table-ESC1
Caption: We downloaded 21 gene sets related to prostate cancer from Markert et al. [**3**]  Additional file 3Genes and gene sets  Click here for file
Genes (709): EXOSC9, PALD1, SMARCA5, MFAP2, PTK7, KLKB1, PODXL, FRAS1, TOP2A, LRIG1, TACC3, PBX1, NFE2L3, PTTG1, VBP1, FEN1, DDX25, NMRK2, DCP2, SNRPA1, IGFBP2, ZNF281, G3BP2, HAS3, UGT8, YBX2, NUDT1, EEF1A1, HIP1, PDE9A, NLN, FXR1, IMPA2, FZD7, UQCRH, NUP160, EPRS1, NAP1L2, USP46, SLC6A8, PIM1, RPL6, IL17RD, CHST7, CHST8, PUS1, TEAD4, PAK1IP1, HEY2, AP1M2, LMNB1, ABRACL, GNG4, DHX9, YTHDF2, WDR12, EPHA1, IRX2, SIRT1, PRDX2, TCEA1, TCF7L1, PUM3, GAL, MYEF2, SPRY1, NUDT5, ENAH, AUTS2, MCL1, TTC19, AK3, EXOSC5, DSP, MARVELD3, MT1F, UNG, RPS19, COL18A1, DLG3, MAL2, BAX, ADSL, SEMA5B, ADNP, IMPDH2, EEF1E1, CENPH, GALNT1, THY1, DCPH1, RPS2, MRPS30, LARGE2, PCDH1, RUMY1, NMU, MRPL15, ATE1, HMGA1, LGR4, MCM6, NTS, SLC1A5, GPC4, ATIC, GABRA5, POLR3G, SCG3, LMNB2, PCNA, TTF2, RCC1L, MAT2A, GPR19, ZNF398, ZBTB3, SLC25A29, ABCE1, MATR3, KPNA2, FKBP1B, RAD54B, NIPBL, NUSAP1, RPLP0, DLAT, CDH6, COX6A1, IDH1, FKBP3, CHAF1B, PLS3, CKS2, CSRP2, CCT5, TRIM36, MTHFD1, GRB7, LSM7, NFYB, RAD51AP1, AFP, SORD, SLC13A3, CRABP1, GLMN, UBE2C, LEFTY1, BST2, COBL, MRPL12, DHX29, ALDH7A1, PPP2R2B, GFPT2, ANKRD10, MTHFD2, COQ3, FNBP1L, NIFK, RPL12, PITX2, OIP5, PPAT, DTYMK, BCL2L12, RPA3, SLC29A2, CRKL, IFITM1, RBM28, SWAP70, BUB1, CNOT7, HSPA4, CRLF1, VRK1, SORL1, CHST4, MCM7, FIGNL1, RBBP8, PRDX1, PLCB3, OCLN, RABGAP1L, HSPD1, PLPP2, PLPP1, SOX2, HSD11B2, BCAT1, CNTNAP2, NUP62, SLC2A3, SEMA4C, IPO9, ADGRG2, TUBB, FGF2, SMS, APBB2, METTL3, BICD1, CCNA2, MSH2, CLDN10, MCM5, MCM3, CCT8, TAF4B, FUBP1, LDB2, ARF3, FANCL, DPYSL3, PIK3CB, ADA2, NPM3, PDCD2, NUP54, ENO2, DPP3, CEBPZ, AGPS, ADAM19, PSIP1, CENPE, NTHL1, CDC7, GTF2E1, ITGB5, DEPDC1B, MT1X, CCNB1, CD200, ROBO1, ETV4, PITPNC1, GCLC, GCSH, ITGA6, SLC38A1, XPO1, RECQL, PGM1, CNOT11, GRB14, USP9Y, CTPS2, GEMIN4, NUP88, NUP107, ZNF146, ACTA1, TRIM22, TFAM, SLC5A6, SALL3, SLC39A10, CRIPTO, STRBP, MGME1, ALPL, PRIM1, EFS, CXADR, GAD1, TPM3, PASK, HSD17B4, VSNL1, APEX1, AGL, UNC5D, ICE2, JMY, ADCY2, CDH1, ROR1, MRPL42, MBD2, PFN1, TNPO1, USP9X, LYPLA1, DSG2, KIF20A, LUC7L, GRPR, DIAPH2, KIF23, SLC7A8, DDX18, TRERF1, ZIC3, UBA2, PPP1R1A, ADD2, KRTCAP3, RPL7, TRIM2, PFAS, PARP1, RUVBL1, POLE2, PANK2, CNMD, EIF4E, RET, LSM6, COXFA4, PRKCQ, GNL2, ETV1, RBPMS2, XRCC5, RGMA, HMGN2, CRMP1, SNRPA, JMJD1C, TENT5B, ADM, TUBB6, BIRC5, ZNF331, GPR160, DUT, RFC3, CHEK2, KCNN2, PLK4, H2AX, MCM10, CDA, PIM2, MRPS9, RRM1, CTCF, SSB, DNMT3A, VANGL2, BZW1, ZNF589, MYCN, CHORDC1, ID1, FGF13, BMPR1A, GYG2, MYRIP, PRODH, CLIC4, CD24, THOC1, CKAP5, BRAF, RPL39L, SERPINH1, GJA1, NIPSNAP1, SNRPD3, CADPS2, AMD1, CDYL, TMEM121B, SET, PGK1, MTA3, KCNS3, FKBP5, KCNQ2, AARS1, EPB41L4B, DHFR, RBBP6, PHIP, AKAP1, SS18L2, CENPF, RNF41, MYO10, TFRC, RRS1, ZNF614, ZNF195, TTK, PIGW, RPL24, PRPS1, CACNA2D3, HMBS, RFC5, CCAR1, SOX11, NLGN4X, MT1H, CTH, DHFR2, MRPL11, LARS1, ERBB2, TOMM40, HDAC2, RNF125, TERF1, ZNF638, CSE1L, CA11, ANK2, MAT2B, LIG1, HOOK1, CLDN6, PPP1CC, SERPINB9, LEFTY2, HESX1, TPX2, RNMT, CD2AP, HELLS, MYO5C, FGFR3, EXTL2, WDR4, SLC29A1, CTSC, TPD52, GNL3, GPRC5B, NOVA1, CBS, MDN1, CDT1, BUB1B, HMGB3, PSME3, CRYM, PLCL2, GRTP1, ZNF43, LRP8, RRAS2, IPO7, IQGAP2, TMPO, CRABP2, POU2F1, SCNN1A, OGA, NUP35, RBM14, POLR3K, PNN, MEST, CYP26A1, CIB2, RNASEH2A, SFRP1, GULP1, ANAPC1, CXCL12, NUFIP1, CST1, CER1, CBX5, ELOVL6, MRPL1, PROM1, HSPA14, SNRPF, SEMA6A, PAICS, TNNT1, COCH, B3GAT1, CBX3, FGFR1, GABRA1, DDX46, MMP1, NUP37, KRT18, FABP5, MAP7, KIFC2, PRKCI, LAPTM4B, MFAP3L, NOCT, MASTL, ADGRL2, AURKB, CKAP2, TFAP2C, NEFL, METAP1, FEZ1, TNFRSF8, ITSN1, GALNT12, PKD2, SNTB1, SLC4A11, MSH6, THEMIS2, CARHSP1, TIA1, MCM4, CTBP2, SEPHS1, LARS2, SF3A1, NASP, CCNC, TKT, EIF2S1, CCM2L, MAD2L2, MRE11, JADE1, OLFM1, F2RL1, RIF1, ITPR3, KNTC1, E2F5, ARFGEF1, ASPM, RAB3B, CHEK1, BMP7, STC1, ATP1B3, ZFP42, AASS, MATK, NPM1, MMP25, BUB3, CDC20, EXOSC7, RFC4, DEK, ARHGAP19, MAN2A1, LGALS1, NSD1, CHGA, OSBPL9, PTPN2, CHD1, NME1, DUSP16, HMGB2, LYAR, NECTIN3, KIF5C, MAP4K1, NUP205, ATP1A2, MCM2, CCL26, CALU, FSD1, GAP43, EIF5B, SALL4, DKC1, API5, SRRM1, MTIF2, SEMA3A, JARID2, NAP1L3, DDX21, LSM5, SFRP2, IFI30, KRT8, PKP4, RASL11B, OAZ2, PAK1, GABRB3, RAD51, NLGN4Y, UCHL1, SACS, CENPU, PTBP1, BCOR, CHAF1A, RFC2, ZNF567, SLC7A3, USP44, WFDC2, GMFB, EIF4EBP1, DNAJB6, M6PR, CD9, ILF3, ENPP1, RARRES2, FBXO5, ECT2, BOP1, KLHL7, CTSV, HPS3, HSPA8, RPS24, BMP2K, UACA, CLDN7, MFGE8, AMMECR1, SNRPD2, WDHD1, GPM6B, SCGB3A2, FRAT2, MRPL37, EXOSC2, LCK, AP1S2, PRKDC, NUCLEOLIN, USP1, SUPT16H, TNPO3, GMNN, SSBP1, PCLAF, EOMES, PRKX, SRP72, UGP2, TMEM131L, NR6A1, PDPN, HMMR, DNMT3B, NAP1L1, MYB, SLC3A2, PSMA3, GNAL, EIF1AX, RPL4, ANOS1, SKIL, LGALS8, RGS17, NUDT15, TK1, GLS2, CDCA5, C1QBP, CDC25A, GLDC, USP32, EGLN3, POLR2D, PNMT, PPP2R1B, POLD1, LRRN1, SALL2, CDCA7, NME2, PAWR, CASP3, NPTX2, NANOG, TIMP4, BCCIP, CKS1B, NOLC1, FANCG, NUBP1, PPP1R16B, POU5F1, PYCR2, ZIC2, IMPA1, SKP2, GART, KIF1A, TARS1, SYT6, RNF138, PLS1, CENPA, PTPRG, TPM1, PLP1, MGST1, MYC, PSMA2, FGFR4, SPRY4, PPM1B, PMAIP1

Column: 1755-8794-7-50-S3.xlsx-gene-set_table-Unnamed_15
Caption: We downloaded 21 gene sets related to prostate cancer from Markert et al. [**3**]  Additional file 3Genes and gene sets  Click here for file
Genes (241): EIF4A1, MIS18BP1, PLAAT3, ENHO, DPPA4, PWP2, KDM2B, MEGF8, LARP7, SACK1D, ACVR2B, ACTN3, NECAB1, POLR1B, MTF2, HSPA9, LIN28A, PSTK, DLGAP5, NOC3L, NOP16, RCC2, B3GNT7, HERC5, DESI2, NCAPG2, KIF4A, TGS1, GINS4, DNTTIP2, PPP6R3, NDUFAF7, TRIM14, NOP56, PDK1, NUCKS1, TRIM24, INTS13, ZNF117, MED14, PMEL, HAUS6, HTR1D, GJC1, FCHO1, HOMER1, HSPE1, PIPOX, RRP1B, KRR1, DSCC1, MAK16, SEC22C, FARSB, SRSF11, GLI2, THYN1, VRTN, EIF3A, SLC16A1, UTF1, BLM, ARHGAP8, H4C12, MYL7, RRP9, DPYSL5, AZIN1, CENPV, ACTC1, RRP15, MED30, ZSCAN18, OTX2, EIF3E, SMC6, SINHCAF, KAT7, JMJD1C, POLR1G, PLA2G3, ST6GAL1, RSL24D1, KCTD14, TNNI3, PRKCB, NAA15, FOXO1, POLA1, SENP3, SMPDL3B, SRSF1, CYP2S1, EPHX3, MYBL2, HNRNPU, HNRNPL, KCNK5, NLRP2, ZSCAN10, SMC2, IGF2BP2, ABHD17B, BEND3, FZD5, SALL1, DPH5, TASOR2, PRPF40A, UTP18, LSR, IPO5, OBI1, DCLK1, SOX3, PRIM2, ARHGAP45, RBM39, TET1, CALB1, CENPK, PPTC7, MIS18A, PFDN4, NAE1, IGDCC3, DIDO1, SH2B3, ADAM23, ORC2, FAR2, ZNF107, SNRPN, LUC7L3, PDE6G, GDF3, TAF9B, PNISR, MYO19, ASS1, IDO1, CEP44, RRM2, ESF1, BRIX1, VENTX, CENPQ, NOP10, HLTF, NDC80, MND1, ATXN7L1, NCAPH, RPRM, BRWD1, ZNF93, EIF3H, NAMPT, CENPN, MICB, NODAL, HAUS1, ZNF48, USO1, UBA3, PTPRZ1, LRRC8B, HAUS4, CISD1, SCLY, TMEFF1, ZNF518A, PIAS2, EPCAM, PIF1, ARL5B, CDC6, TOX3, INTS2, LRTM1, HNRNPA1, ORC3, SERBP1, BMAL2, RLIM, SPAG5, RMI1, BPTF, HMGN5, NR2C2AP, HACL1, PAXIP1, IGF2BP1, TMX1, SYNC, CCKBR, DNAJC2, HASPIN, HIKESHI, SYNGR3, PRKAA2, DNAAF2, FOXA3, ZMYM2, DMKN, SNRNP40, KIF2C, CNIH4, JPT2, GALNT17, ZNF267, ZNF273, WWC2, LPAR4, FOXD3, SRSF7, MRS2, TUBA4A, RAP1GAP2, ORC1, DNA2, RBPJ, ZNF257, USP28, GINS2, CAPRIN2, TXLNG, FOXN3, UTP20, G3BP1, EXOC2, WDR3, EIF3B, HNRNPAB, PRDM14, MTARC1, NUDT21, RPF2, EOGT, UGGT1, NDUFAF4

Column: 1755-8794-7-50-S3.xlsx-gene-set_table-ESC2
Caption: We downloaded 21 gene sets related to prostate cancer from Markert et al. [**3**]  Additional file 3Genes and gene sets  Click here for file
Genes (262): AP1M2, MAL2, PPP2R2B, NFE2L3, BCL2L12, LYPLA1, CBS, GNL3, HAS3, MSH2, SALL2, FZD7, COBL, WDR12, MCM10, LRP8, FUBP1, VSNL1, RNF138, NTS, RARRES2, PAK1, USP44, ETV1, NPM3, ABCE1, RFC4, MSH6, SCNN1A, RABGAP1L, CHEK1, CASP3, MGST1, ANOS1, UGP2, C1QBP, NOLC1, PARP1, ALPL, PPAT, RRAS2, LGALS8, JARID2, ZIC3, TMPO, SEPHS1, HELLS, KPNA2, COCH, FGFR1, KLHL7, SALL4, HMMR, MCM3, NUDT1, PSIP1, AASS, GJA1, SOX2, OLFM1, GPRC5B, MDN1, ELOVL6, CRMP1, MRE11, THEMIS2, LARGE2, GAD1, FGF13, NANOG, MCM2, ADD2, CYP26A1, MAT2A, JADE1, ZIC2, SLC6A8, GAL, PLCB3, UNG, PASK, PRKX, RAB3B, PPP2R1B, CHAF1A, KCNS3, KIF5C, PLPP1, NFYB, SCGB3A2, EXOSC5, HMGB3, ATP1A2, MGME1, ETV4, OAZ2, TIA1, GART, NASP, BOP1, DNMT3A, SIRT1, PIM2, CRABP1, FXR1, PRIM1, USP9X, MAP7, CDCA5, POU5F1, POLR3G, FABP5, M6PR, CHEK2, HSPA8, SLC7A3, PAK1IP1, EGLN3, SMS, ROBO1, ZNF398, HMGA1, MAN2A1, MTHFD2, TFAM, DHFR, RAD54B, NMRK2, FGF2, TCF7L1, MCM4, SEMA6A, DEK, GABRA5, PAICS, ZNF589, RFC3, BUB1B, NTHL1, CDC25A, BUB1, FRAT2, ZNF195, SLC13A3, EPB41L4B, DNMT3B, MFGE8, PFAS, ACTA1, CNMD, LEFTY1, KRT8, NUP37, RBBP8, GPM6B, KIFC2, ERBB2, SLC29A1, CER1, CRABP2, FKBP5, NLGN4X, NLN, CCAR1, PIK3CB, PTPN2, TNPO3, ADGRG2, CHST7, NPM1, LRRN1, GABRB3, DNAJB6, MCM5, NUDT15, PITPNC1, SSB, CTSC, EPHA1, PODXL, CNTNAP2, CCNA2, CBX5, PNN, LCK, DDX21, CEBPZ, MCM6, G3BP2, TEAD4, KLKB1, PCDH1, CD24, GLDC, DSG2, PMAIP1, CDT1, CDC20, NUP107, GPC4, LRIG1, OIP5, DIAPH2, IFITM1, ECT2, TERF1, PPM1B, EXOSC9, SNRPA, CCNB1, BMPR1A, CRIPTO, TRIM22, LGR4, SLC38A1, ADA2, SLC39A10, TNNT1, CSE1L, ILF3, MTA3, CXADR, MCM7, GMNN, SPRY4, RAD51AP1, PRPS1, MTHFD1, HSPA4, PTTG1, AUTS2, PDCD2, EPRS1, PUS1, DDX18, SFRP1, ICE2, BUB3, RPS24, WDHD1, CLDN6, HPS3, AMD1, HSPD1, MAD2L2, PROM1, NMU, HESX1, FANCL, TENT5B, LEFTY2, SFRP2, RUVBL1, BIRC5, POLE2, SORL1, GPR19, RCC1L, ITPR3, AURKB, DLG3, FEN1

Column: 1755-8794-7-50-S3.xlsx-gene-set_table-Unnamed_17
Caption: We downloaded 21 gene sets related to prostate cancer from Markert et al. [**3**]  Additional file 3Genes and gene sets  Click here for file
Genes (86): BRWD1, AZIN1, PTPRZ1, GINS4, NUDT21, FOXD3, DLGAP5, ABHD17B, USO1, NCAPG2, ARL5B, CYP2S1, MIS18A, PRDM14, ACTN3, LSR, KAT7, IDO1, TMX1, MRS2, DSCC1, FOXO1, NDUFAF4, PRPF40A, GINS2, NODAL, ADAM23, CAPRIN2, DNA2, MTF2, CDC6, GDF3, MYO19, PIPOX, DPPA4, NCAPH, IGF2BP2, SLC16A1, DMKN, VRTN, SRSF1, MAK16, PNISR, NOC3L, KIF2C, INTS13, SINHCAF, ACTC1, NDUFAF7, PDK1, DIDO1, BRIX1, G3BP1, SERBP1, PLAAT3, MED14, RCC2, HOMER1, DCLK1, TMEFF1, HNRNPAB, PRIM2, RAP1GAP2, ZSCAN10, ESF1, SNRPN, FZD5, NOP16, NAA15, ZNF267, RRM2, KIF4A, UTF1, TRIM24, SYNGR3, MICB, RRP15, ORC1, SALL1, SRSF7, EPCAM, LIN28A, MIS18BP1, LARP7, NOP56, ST6GAL1

Column: 1755-8794-7-50-S3.xlsx-gene-set_table-ESC_New
Caption: We downloaded 21 gene sets related to prostate cancer from Markert et al. [**3**]  Additional file 3Genes and gene sets  Click here for file
Genes (164): SMARCC2, FGF2, TET1, GIMAP1, MYCN, SLC24A1, PUM3, GNL2, CCDC90B, RSAD2, RCSD1, XRCC5, UBXN2A, MSH6, CCNG1, CPSF3, CCL26, XPOT, DNMT3B, NDC80, ABCG1, TNFSF10, CHEK2, FZD2, TM2D2, MRPL3, DIMT1, CTSS, HLA-DPA1, IARS1, GPR176, DCUN1D5, SIRAL1, RAB3B, DACT1, GPX8, PRIM1, KMT2C, GIMAP7, MED20, MTHFD2, SLC25A3, TBC1D16, TBCE, JUNB, IL10RA, PILRB, RGCC, DEPDC1B, SEC11A, ADH5, RARS1, CCNB1, RPF2, DIAPH3, GBE1, ASCC3, SNX8, CDC123, PECAM1, POLE2, TRPC4, RIOK2, UGGT2, TARDBP, RARS2, HAUS6, CENPI, CDH6, TMEM273, KIF7, DLGAP5, UBE2K, SPDL1, HLA-DRB5, ATP11C, HLA-DQA1, TEX10, NREP, PFAS, INHBE, PLAA, H4C3, RRAS2, MXI1, RTRAF, CENPH, PDHB, SKP2, AFTPH, CCR1, MSH2, HAUS1, APLP1, SAT1, HMGA2, CENPE, XXYLT1, ZBTB20, MS4A7, ORC1, HDAC2, IGF2BP1, DPH3, GIMAP8, MMADHC, BUB1B, SNRPD3, FBXO22, ALX1, KIF11, MTHFD1L, TRIM24, BCKDHB, BBS9, UTP6, HLA-DMB, ZKSCAN7, MCM10, IPO5, CD53, SAMM50, HESX1, CDC25A, KIF20A, NMNAT2, ICMT, MIS18A, HAT1, SMIM20, BOD1, PDE4C, TSHZ2, MCM6, CTSH, PLRG1, CCNA2, MTREX, ERCC2, EIF2AK4, RAD1, BMPR1A, TRNT1, PAICS, DTD1, CMBL, DDX1, MLLT6, NUSAP1, FST, ROR1, POGLUT2, FYB1, ARHGDIB, NPR3, DHX15, PTPRC, OSTC, BCAT1, EIF2B3, KIF23, GIMAP6, ARMCX2, MCM4

Column: 1755-8794-7-50-S3.xlsx-gene-set_table-Unnamed_19
Caption: We downloaded 21 gene sets related to prostate cancer from Markert et al. [**3**]  Additional file 3Genes and gene sets  Click here for file
Genes (13): FANCB, ARRB2, C14orf119, HDX, ACTRT3, LIN28B, HTR7, GDF3, AUNIP, GIMAP5, HAS2, ARMC9, SOHLH2

Column: 1755-8794-7-50-S3.xlsx-gene-set_table-MYC
Caption: We downloaded 21 gene sets related to prostate cancer from Markert et al. [**3**]  Additional file 3Genes and gene sets  Click here for file
Genes (119): CSTB, ENO1, FASN, RPL13, DDX10, MGST1, MAT2A, AIMP2, RPL27, UBE2C, NME2, TFRC, GNL3, DKC1, PPAT, RPS19, RPS16, PA2G4, EIF2S1, NBN, METTL1, DBI, CCT5, RPS6KA2, RPS20, PYCR1, HNRNPA1, E2F3, PRPS2, PAX3, NME1, TP53, NPM1, NUP155, CBX3, MTHFD1, RPL27A, NAP1L1, CCNB1, RPL10, DPY30, MSH2, PREP, SNRPD3, HMGA1, DDX18, BCAT1, E2F1, EXOSC8, EIF4E, HSPA4, PSMG1, POLD2, MRTO4, ID2, PTMA, FXN, CKS2, H2AZ1, TK1, HSPD1, RPL5, APEX1, GAPDH, UCHL1, SNRPB, RPL3, LDHA, RPL22, EIF4B, PHB1, BAX, RPL19, CDC25C, SHMT1, CEBPZ, CDK4, RPS13, CTSC, RFC2, SLC25A3, HSPA9, HNRNPA2B1, RPL9, NUCLEOLIN, RPL26, MYCT1, PRDX3, NRAS, PPIA, PCNA, YBX3, EIF3C, IRF9, EMP1, TOP1, PPID, RIOX2, AKAP1, DDX5, RPS5, IMPA2, PSMB1, SRM, TXN, LTA4H, HSPA8, ODC1, TYMS, UXT, PINK1, SURF6, RCC1, CDC25A, CAD, SLC39A6, CCND2, FOSL1, RPL32

Column: 1755-8794-7-50-S3.xlsx-gene-set_table-Unnamed_21
Caption: We downloaded 21 gene sets related to prostate cancer from Markert et al. [**3**]  Additional file 3Genes and gene sets  Click here for file
Genes (9): HSPE1, SRSF2, RPS17, TERT, CCKBR, SRSF7, SRSF1, EIF4A1, SMN1

Column: 1755-8794-7-50-S3.xlsx-gene-set_table-MYC-
Caption: We downloaded 21 gene sets related to prostate cancer from Markert et al. [**3**]  Additional file 3Genes and gene sets  Click here for file
Genes (27): ALDH9A1, PTPN1, TMEM126A, CDKN1B, SERPINE1, ILK, LAMC1, CEBPA, ID3, SFXN3, RARA, MSN, APP, HMOX1, VHL, ERBB2, ZFP36L1, PDGFB, MYC, PTPA, ARPC4, CDKN2B, ITGB1, LAMP1, ACP5, CSDE1, NDRG1

Column: 1755-8794-7-50-S3.xlsx-gene-set_table-MYC_New
Caption: We downloaded 21 gene sets related to prostate cancer from Markert et al. [**3**]  Additional file 3Genes and gene sets  Click here for file
Genes (313): TARBP2, JMJD6, RRS1, PPP1R15B, MRPL18, RPS13, MRPL12, VPS16, ELP1, CCT7, DYNC2I2, IPO7, CETN3, SLC3A2, UNG, KIF20A, PPID, TOMM20, ATIC, PCBP1, PRDX1, CSNK2A1, GMPS, ATAD2, ANAPC10, SUPV3L1, LSM2, RPL23A, PRPF19, MUTYH, RPLP2, MAP3K12, SCAMP4, RANBP1, GNPAT, FNBP4, POGLUT2, TNFAIP1, ZNHIT2, ARMC8, RAD50, ZGPAT, COX5A, CLPP, ABCB8, ILF3, RPL7, SGO2, TIAL1, TBC1D17, MYO1G, CRAT, PSAT1, RAB34, ADSL, PNN, ZCCHC7, RCC1L, DDB1, NFYC, NME1, SLC9A8, POLR3B, ABCE1, EIF4A2, JUNB, FASTKD4, TRMT10A, UBE2I, HDLBP, RNF41, DTL, PASK, POLH, DDX5, AMD1, MRPL57, ZFP36L2, MRPS12, RPL28, STX12, THRAP3, TAF15, CDT1, TM9SF4, EBNA1BP2, MCM6, SLBP, MRPL50, MIS12, TCEA1, MCM5, EXOSC1, ZDHHC16, CCT8, XPO5, PRKAB1, AKT1S1, LDHA, LAPTM4A, ERH, DDX31, AURKB, WEE1, MAF1, ATP5F1C, RPL3, S100A13, ATP5MC2, DDX17, TIMM9, BIRC2, RNMT, TRAPPC6B, HMGA1, PMF1, NOLC1, DDX54, RPL18, RBKS, OSGEP, IARS1, CANX, LRSAM1, UBQLN4, NMD3, DNAJB4, MRPL17, RPS24, NPM1, PNPLA2, CCT3, PLOD3, MRPL49, SARS2, SPHK2, MMAA, FN1, GTF2IRD2B, RANBP2, NUP50, SNRPA, RGS14, SESN2, PLA2G6, RAD1, ANP32B, ATP5F1E, AASDHPPT, ATP5IF1, ADHFE1, SNRPA1, FUBP1, ATF7, GDF9, DNAJC8, COG4, RPL14, ZMYND12, SF3B3, HSPA14, TRIP13, AMH, SLC25A10, G3BP1, KCTD9, CBX5, BIVM, TAF12, BABAM2, AAAS, EWSR1, CNOT4, NDUFA13, EPRS1, QTRT2, PRPF38B, TUBA3C, ELK4, DERL2, SUMF1, RPS14, GTF3C4, RNF4, PIGW, PPCS, CFL1, SLC6A9, RDH10, BCLAF1, ATAD3A, SAMD10, EEF1A1, PTBP1, CSTF1, MRPS28, TCP1, LMAN2, ARV1, CCNI, CLNS1A, ST13, AGPAT5, IMP4, ATF4, MUS81, RPLP1, RPS3, RPL23, CCND1, TNPO3, NUTF2, HELLS, SLC33A1, DBR1, SLC7A6, PSME3, ADH5, AHI1, RPS12, POP7, ALAD, ATP6V1F, EIF2S2, SOS1, PFN1, HSPD1, CBX3, NACA, INCENP, SUZ12, EIF5A, NEK8, UTP4, RTCA, RAF1, ENO3, DHX9, DLST, SF3A2, CACYBP, RPL32, ADPGK, PLK4, LNPEP, MTHFD1L, TRNT1, DARS1, MRPL36, ARFRP1, FCHSD2, RAB25, EEF2, SP1, HSD17B12, MSH4, LRRC40, ANKRD10, SMARCAD1, IFRD1, MAT2B, DBT, SOD1, RLBP1, CSDE1, ZNHIT1, PPP1R7, KBTBD3, RCC1, SF3A1, MAN1B1, RPS19, SNX5, RPS27A, NFE2L1, LUC7L, TOPORS, NT5C3A, RPS27L, SEH1L, CCT4, NDUFS1, TACC3, RPL35A, KIFC1, MRPS30, CNIH4, RPS11, NUCLEOLIN, NVL, DPH3, CHCHD1, MTHFD1, PRKDC, EEF1B2, XRN2, RPL37, MCM4, RPS25, COX8A, GNAS, HMMR, STC2, CDK4, SS18, PAICS, TRIM8, GMFB, TRAPPC4, BRD8, PLEKHJ1, RACK1, PTPA
